Paper: PMC11461705
Gene lists read by software from the paper's tables and supplementary files (Rummagene). Names were converted to human gene symbols, whatever the organism studied; row order is not kept.

Column: 42003_2024_6901_MOESM4_ESM.xlsx-Full_1-List_of_genes_with_identified_non-synonymous_mutations_in_both_uakari_groups_Common__only_in_BALD_and_only_in_BLACK
Genes (837): AACS, AADACL4, AASDH, AASS, AATF, ABCA1, ABCA13, ABHD10, ABLIM1, ACAD10, ACAD8, ACAD9, ACAT1, ACCS, ACKR1, ACKR2, ACOT7, ACOX1, ACP5, ACRBP, ACSF2, ACSL5, ACSL6, ADAM29, ADAMTS10, ADAMTS12, ADAMTS3, ADAMTSL3, ADAT1, ADCY10, ADCY3, ADGB, ADGRG6, ADGRV1, ADH1B, ADPRM, AFDN, AGBL1, AGBL2, AHCTF1, AHI1, AHR, AIPL1, AK2, AK8, AKAP11, AKAP13, AKAP6, AKAP9, AKNA, AKR7A3, ALCAM, ALDH7A1, ALG1, ALG2, ALG8, ALKBH7, ALMS1, ALPK1, ALPK2, ANKRD12, ANKRD2, ANKRD34C, ANKRD60, ANKZF1, ANO3, ANO5, AP4E1, APC, APOA4, APOB, APPL2, AQR, ARB2A, ARFGAP1, ARFGAP2, ARG1, ARHGAP21, ARHGAP24, ARHGAP29, ARHGAP31, ARHGAP40, ARHGEF11, ARHGEF28, ARHGEF37, ARHGEF5, ARID3C, ARID4A, ARL6IP1, ARMC2, ARMC7, ARSK, ASH1L, ASIC5, ASPSCR1, ASTE1, ASXL3, ATE1, ATF7IP2, ATG12, ATM, ATP10D, ATP11B, ATP12A, ATP13A4, ATP4B, ATP6V0A1, ATP6V0A2, ATP6V1E2, ATP9B, B3GALT5, BAALC, BACH1, BAG3, BAIAP2L1, BAZ2B, BBS10, BBX, BCAS3, BCL6B, BDNF, BDP1, BECN2, BID, BOD1L1, BPIFB6, BRCA1, BRCA2, BRD7, BRD8, BRICD5, BRWD1, BST1, BTBD10, BTBD16, BTBD8, BTG2, BTNL8, BTNL9, C10orf67, C11orf24, C11orf71, C14orf39, C19orf44, C1QC, C1QTNF1, C1QTNF6, C1orf105, C2CD3, C2orf69, C3orf62, C4orf51, C5orf47, C6orf89, C8orf74, C9orf43, CA2, CA3, CAMKMT, CARD11, CARD14, CARS2, CASP2, CASP8AP2, CASR, CASS4, CATSPER1, CATSPERG, CBLN4, CC2D1B, CC2D2A, CCDC110, CCDC121, CCDC146, CCDC148, CCDC170, CCDC181, CCDC190, CCDC34, CCDC39, CCDC51, CCDC63, CCDC66, CCDC68, CCDC71, CCDC73, CCER2, CCL2, CCNA1, CCNDBP1, CCPG1, CCR6, CD101, CD109, CD163L1, CD19, CD1B, CD22, CD36, CD37, CD38, CD44, CD48, CD59, CD79B, CD8A, CD96, CDC16, CDC25C, CDCA7, CDCP1, CDH19, CDHR2, CDK5RAP2, CDON, CDV3, CEACAM20, CEACAM5, CEACAM6, CELA2A, CENPE, CENPF, CENPN, CENPT, CENPW, CEP120, CEP126, CEP152, CEP164, CEP290, CEP295, CEP350, CEP57L1, CEP83, CEP85, CEP89, CFAP43, CFAP54, CFH, CGNL1, CHCHD6, CHD9, CHGB, CHRNA3, CIITA, CILP, CIROZ, CLDN17, CLEC16A, CLEC17A, CLEC6A, CLMN, CLSPN, CLUL1, CMA1, CMTM5, CNGA3, CNGB3, CNN2, CNST, CNTLN, CNTN1, CNTRL, COBLL1, COL11A1, COL15A1, COL16A1, COL19A1, COL6A3, COL6A5, COL8A1, COL9A1, COMMD9, COMT, COQ7, CPA1, CPAMD8, CPAP, CPN1, CPOX, CPXM1, CR2, CRACR2A, CRISP1, CRNN, CRP, CRYBG3, CSF1, CSF1R, CSF2RB, CSF3, CSGALNACT1, CSMD1, CST9, CTSG, CTSS, CTTN, CUBN, CX3CL1, CXCL8, CYLD, CYP2B6, CYP2S1, CYP3A4, CYP4A11, CYP4B1, CYP4V2, CYP7A1, DALRD3, DAP3, DAPK1, DBT, DBX1, DCAF4, DCAF4L2, DCDC2, DCDC2B, DCT, DCTN3, DDIAS, DDIT3, DDX20, DDX21, DDX31, DDX60, DDX60L, DFFA, DHODH, DHRS2, DHX38, DIP2A, DISC1, DLGAP5, DNAAF1, DNAH10, DNAH3, DNAH7, DNAH9, DNAI2, DNAJB6, DNAJB9, DNAJC1, DNAJC4, DNAJC6, DNMBP, DOCK10, DOK5, DONSON, DPEP3, DRC11, DRC12, DSC2, DSC3, DTNA, DTX3L, DYNC2H1, DYTN, E2F8, ECI2, ECM1, ECSIT, ECT2L, EDDM3B, EDRF1, EEF2K, EFCAB12, EFCAB6, EFCAB8, EGFLAM, EIF2B2, EIF2B3, EIF2B4, EIF3F, EIF4G1, EIF4G3, ELAPOR1, ELF1, EME1, EME2, ENAM, ENO4, ENTPD3, ENTREP2, EP300, EPG5, EPSTI1, EPX, ERAP2, ERCC6, ERCC6L2, ERFE, ERICH5, ESPL1, ETNPPL, ETV1, EVC, EVC2, EXOC3, EXOSC2, EXTL1, EYA4, F2RL3, F5, FADD, FAF1, FAM124B, FAM151A, FAM161B, FAM171A1, FAM184A, FAM217B, FAM219B, FANCA, FANCC, FANCD2, FANCF, FARP2, FASTK, FASTKD5, FAT1, FBXO6, FBXW10, FBXW9, FCN3, FCRL5, FEZ2, FGD5, FGFBP2, FGL1, FHAD1, FHIP1A, FHIP1B, FHIP2A, FIP1L1, FITM2, FKBP15, FLT1, FMO1, FN1, FNDC3A, FNDC3B, FOLH1, FOLR1, FOXI1, FOXR1, FPGT-TNNI3K, FREM1, FREM3, FRRS1, FSIP2, FTMT, GAL3ST1, GALNT11, GALR2, GARIN6, GARNL3, GART, GATB, GBA2, GBP6, GCNT1, GDF2, GEMIN5, GEMIN7, GEN1, GGT6, GHR, GIN1, GIPC2, GLB1, GLB1L3, GLCCI1, GLCE, GLE1, GLIPR1, GLIPR1L1, GLIPR1L2, GLMP, GNAS, GOLGA1, GOLGB1, GOLPH3L, GP2, GPA33, GPATCH8, GPC2, GPR152, GPR156, GPR157, GPR158, GPR160, GPR21, GPRIN1, GRHPR, GRK6, GSAP, GSDMD, GTPBP4, GUCY2D, GUF1, GZMH, GZMK, HACD4, HADH, HAO1, HBQ1, HCLS1, HEATR3, HEATR5A, HEG1, HELB, HELLS, HELQ, HERC1, HEYL, HFE, HHIPL2, HINFP, HIVEP1, HJURP, HKDC1, HLCS, HMCN1, HMGCR, HMGCS1, HMOX1, HOOK1, HOOK2, HPS1, HPX, HRH2, HSDL2, HSPA4L, HTRA4, HYDIN, IARS2, IBTK, ICA1L, ICAM1, ICAM4, IFNB1, IFNK, IFT172, IGSF10, IGSF6, IL10RA, IL12RB2, IL15RA, IL16, IL17RC, IL18, IL19, IL1RN, IL20RB, IL24, IL27RA, IL2RA, IL31, IL36R, IL6, IL7R, IL9, ILDR1, INHBE, INO80D, INPP5F, INTU, INVS, IQCE, IQCH, IRAG2, IRAK1BP1, IRAK3, ISG20L2, ITGA10, ITGA2, ITGAL, ITGAM, ITGAV, ITGB3, ITGB7, ITIH1, ITIH4, ITK, IYD, IZUMO1, JRK, KANSL1, KAT2B, KAT6A, KCNN4, KDM3B, KHDC3L, KHDRBS3, KIAA0319L, KIAA0408, KIAA0586, KIAA2012, KIF14, KIF18A, KIF20B, KIF24, KLF12, KLF15, KLF17, KLHL27, KLHL31, KLHL38, KLRC2, KMO, KNOP1, KRT12, KRT36, KRT39, KRT73, KRT8, KRTAP13-2, KTN1, L3MBTL3, L3MBTL4, LACC1, LAG3, LAMA2, LAMB3, LAMC2, LARP4, LARP7, LCN2, LCOR, LCORL, LETM1, LGALS2, LIFR, LIG4, LILRA4, LIMA1, LIMCH1, LIN28B, LIN54, LIPI, LMAN1L, LMBR1, LMO7, LMTK2, LNPEP, LPAR3, LPCAT1, LPCAT4, LPIN3, LRIG2, LRIG3, LRP2, LRPPRC, LRRC42, LRRC43, LRRC49, LRRC52, LRRC53, LRRC66, LRRC8D, LRSAM1, LRTM2, LRTM3, LSG1, LY75-CD302, LYSMD3, LYST, MALRD1, MAML3, MAN1A2, MANSC1, MAP2, MAP3K19, MAP4, MASP2, MCC, MCM2, MCM3AP, MDN1, MECOM, MEIOB, METTL18, METTL4, METTL5, MFAP2, MFAP5, MFN1, MFN2, MFSD6, MGAT4C, MIA3, MIOX, MIPOL1, MIS18BP1, MISO1, MKX, MLH1, MLH3, MLIP, MLN, MLPH, MLXIP, MMP27, MMP3, MMS19, MNDA, MOAP1, MOV10L1, MPHOSPH9, MPV17L, MPZL1, MPZL3, MRGPRD, MRGPRX1, MRM3, MROH2B, MRPL16, MRPL32, MRPL55, MRPS10, MRPS27, MS4A18, MSH4, MSRB3, MTERF4, MTFMT, MTG1, MTIF2, MTMR11, MTNAP1, MTRF1L, MTSS1, MTUS1, MTUS2, MUC12, MUC13, MUSK, MX1, MYBL2, MYBPC2, MYH15, MYLK, MYO19, MYO1A, MYO3A, MYO5B, MYO9A, MYOC, MYOD1, MYOM1, MYOM2, MYRFL, MZB1, N4BP2, N4BP2L1, NAA11, NAA15, NAAA, NAF1, NAGS, NAT10, NAV3, NBN, NCAPH2, NCKAP5, NCOA3, NCOA4, NCOA7, NDUFA10, NDUFA2, NDUFA6, NDUFAF1, NDUFAF8, NECTIN2, NEK1, NELL2, NFATC3, NFKB1, NHSL1, NID2, NIF3L1, NIN, NIPBL, NKAPL, NKG7, NKTR, NLRP10, NLRP11, NLRP4, NMRAL1, NOB1, NOL6, NOL8, NOL9, NOP16, NOPCHAP1, NOSTRIN, NPHP4, NPHS1, NPVF, NPY, NRAP, NRDE2, NRIP1, NRP1, NTAN1, NTRK3, NUCLEOLIN, NUDT7, NUP153, NUTM1, OAS3, ODF2L, OLR1, OMA1, OR2S2, OR4C16, OR6Q1, OR8S1, OR9I1, ORC1, OSBPL6, OVCA2, P4HA2, P4HA3, PABPC3, PALB2, PALMD, PANX3, PAPPA2, PGCKA1, PSME3IP1, QNG1, SACK1B, SPATA31H1, TOP6BL, VCF1
